Source: Rummagene, which extracts columns of genes from supplementary tables. Genes are given as human symbols even where the study used another organism, and not in the table's order.

Genes (18): TENM1 TGM2 CYP24A1 MAGEB2 ADGRG6 KCNQ3 TIE1 JPH1 ANKRD1 AR SATB2 OSBPL6 MFAP5 GJA1 TLL1 TIMP3 SAMD5 PDPN
Column: v1.xml-Table_1-Gene_Name

Genes (15): HCLS1 SYNE1 SVIL PHACTR1 SHROOM2 PSTPIP1 DAAM2 AIF1L MTSS1 SYNPO2L TAGLN CXCR4 CNN1 MYO10 CALD1
Column: v1.xml-Table_2-Gene_Symbol

Paper: PMC4748731
